Paper: PMC4247952
Source: Rummagene, which extracts columns of genes from supplementary tables. Genes are given as human symbols even where the study used another organism, and not in the table's order.

Column: IJPRO2014-390781.nxml--Gene
Caption: The genes with most connections in the network were shown in Figure 4 and **Table 2**  Selected phosphopeptide list with quantification dataP valueSRRM1CTNND1CDCA5EIF4G2PCM1EIF4G1EIF4G3NUP153AHSGG3BP1ITPR3JUNTK1LMNB1MAP1BMAPK1PTDSS2EGFRMETHNRNPA2B1PMLTTKPDLIM4HSF1SRSF11ACACAPAK1SNTB2CUL4ASCRIBCTTNPHLDB1AFAP1ANLNMYEF2CLIP2SRRM2TPX2TPRVIM
Genes (40): ACACA AFAP1 AHSG ANLN CDCA5 CLIP2 CTNND1 CTTN CUL4A EGFR EIF4G1 EIF4G2 EIF4G3 G3BP1 HNRNPA2B1 HSF1 ITPR3 JUN LMNB1 MAP1B MAPK1 MET MYEF2 NUP153 PAK1 PCM1 PDLIM4 PHLDB1 PML PTDSS2 SCRIB SNTB2 SRRM1 SRRM2 SRSF11 TK1 TPR TPX2 TTK VIM
